Paper: PMC13786130
Source: Rummagene, which extracts columns of genes from supplementary tables. Genes are given as human symbols even where the study used another organism, and not in the table's order.

Column: SC-OLF-D6SC07210K-s004.pdf-41-Carbon_Environment
Genes (5): C6, C5, C3, C4A, C2
